Paper: PMC10811322
Gene lists read by software from the paper's tables and supplementary files (Rummagene). Names were converted to human gene symbols, whatever the organism studied; row order is not kept.

Column: 41408_2024_986_MOESM2_ESM.pdf-0-Unnamed_0; 41408_2024_986_MOESM2_ESM.pdf-2-Gene
Genes (25): CNIH1, TP53TG3B, COX15, PSENEN, DDOST, PTPN11, APH1A, UBE2M, TMEM258, ATP5F1B, ZNF792, STT3A, DNA2, ELOB, HEXIM1, RPN2, PSEN1, LTV1, POLR1A, OST4, SDAD1, ALG5, DAP, TNFRSF17, NCSTN

Column: 41408_2024_986_MOESM2_ESM.pdf-1-PSENEN
Genes (24): ALG5, STT3A, TP53TG3B, UBE2M, TMEM258, DNA2, ZNF792, OST4, TNFRSF17, COX15, LTV1, ELOB, POLR1A, CNIH1, NCSTN, APH1A, ATP5F1B, HEXIM1, RPN2, DDOST, PTPN11, SDAD1, PSEN1, DAP
